Paper: PMC3716714
Source: Rummagene, which extracts columns of genes from supplementary tables. Genes are given as human symbols even where the study used another organism, and not in the table's order.

Column: 1471-2164-14-341.pdf-10-Gene; 1471-2164-14-341.nxml--Gene
Caption: As described above, TREs are composed of **2**  List of TRES found in the literatureNr4a1c-mycKLF9UCP3MyogeninNas1MLXIPLABCD2CYP7A1Fgfr1MBPTRH(RAT) MBP
Genes (7): ABCD2 CYP7A1 KLF9 MBP MLXIPL TRH UCP3
